Source: Rummagene, which extracts columns of genes from supplementary tables. Genes are given as human symbols even where the study used another organism, and not in the table's order.

Genes (6): COL1A1 GAPDH FN1 ACTA2 COL3A1 CCN2
Column: JOR-37-2634-s001.docx-0-Gene
Caption: Supporting information  Click here for additional data file

Paper: PMC6899892
